Paper: PMC8712270
Source: Rummagene, which extracts columns of genes from supplementary tables. Genes are given as human symbols even where the study used another organism, and not in the table's order.

Column: mmc2.xlsx-Tabelle1-Unnamed_0
Caption: define the ranked gene list used for GSEA. We tested three signatures (listed in **Table S2**)  Table S2. Gene lists for the signatures “response to type I interferon,” “defense response to virus,” and “cytotoxicity” used for GSEA, related to Figures 2 and S3
Genes (98): ABCE1, ADAR, BST2, CACTIN, CDC37, CNOT7, DCST1, EGR1, FADD, GBP2, HFE, HLA-A, HLA-B, HLA-C, HLA-E, HLA-F, HLA-G, HSP90AB1, IFI27, IFI35, IFI6, IFIT1, IFIT2, IFIT3, IFITM1, IFITM2, IFITM3, IFNA1, IFNA10, IFNA13, IFNA14, IFNA16, IFNA17, IFNA2, IFNA21, IFNA4, IFNA5, IFNA6, IFNA7, IFNA8, IFNAR1, IFNAR2, IFNB1, IKBKE, IP6K2, IRAK1, IRF1, IRF2, IRF3, IRF4, IRF5, IRF6, IRF7, IRF8, IRF9, ISG15, ISG20, JAK1, LSM14A, MAVS, METTL3, MMP12, MUL1, MX1, MX2, MYD88, NLRC5, OAS1, OAS2, OAS3, OASL, PSMB8, PTPN1, PTPN11, PTPN2, PTPN6, RNASEL, RSAD2, SAMHD1, SETD2, SHFL, SHMT2, SP100, STAT1, STAT2, TBK1, TREX1, TRIM56, TRIM6, TTLL12, TYK2, UBE2K, USP18, WNT5A, XAF1, YTHDF2, YTHDF3, ZBP1

Column: mmc2.xlsx-Tabelle1-Unnamed_1
Genes (161): ABCC9, ABCE1, ABCF3, ACOD1, ADAR, ADARB1, AGBL4, AGBL5, AICDA, AIM2, AIMP1, ANKRD17, APOBEC1, APOBEC3A, APOBEC3B, APOBEC3C, APOBEC3D, APOBEC3F, APOBEC3G, APOBEC3H, ATG7, AZU1, BCL2, BCL2L1, BECN1, BIRC2, BIRC3, BNIP3, BNIP3L, BPIFA1, BST2, C1QBP, CARD9, CD207, CD40, CGAS, CLPB, CNOT7, CRCP, CXCL10, CXCL9, DDIT4, DDX1, DDX17, DDX21, DDX41, DDX60, DEFA1, DEFA1B, DEFA3, DHX36, DHX58, DHX9, DMBT1, DNAJC3, DTX3L, EIF2AK2, EIF2AK4, ELMOD2, EXOC1, EXOSC4, EXOSC5, F2RL1, FADD, FAM111A, FCN3, FGL2, FLNA, G3BP1, GBP1, GBP3, GPAM, GPATCH3, HERC5, HTRA1, HYAL2, IFI16, IFI27, IFI44L, IFI6, IFIH1, IFIT1, IFIT1B, IFIT2, IFIT3, IFIT5, IFITM1, IFITM2, IFITM3, IFNA1, IFNA10, IFNA13, IFNA14, IFNA16, IFNA17, IFNA2, IFNA21, IFNA4, IFNA5, IFNA6, IFNA7, IFNA8, IFNAR2, IFNB1, IFNE, IFNG, IFNK, IFNL1, IFNL2, IFNL3, IFNL4, IFNLR1, IFNW1, IL10RB, IL12B, IL12RB1, IL15, IL1B, IL21, IL23A, IL23R, IL27, IL2RA, IL33, IL4, IL6, ILF3, ILRUN, IRF1, IRF2, IRF3, IRF5, IRF7, IRF9, ISG15, ISG20, ITCH, LILRB1, LSM14A, LYST, MAP3K14, MAVS, MICA, MICB, MLKL, MMP12, MOV10, MUL1, MX1, MX2, NCBP3, NLRC5, NLRP3, NLRP9, NLRX1, NOP53, NPLOC4, NT5C3A, OAS1, OAS2, RIGI

Column: mmc2.xlsx-Tabelle1-Unnamed_2
Genes (17): CST7, CTSC, CTSH, CTSW, GNLY, GZMA, GZMB, GZMH, GZMK, IFNG, KLRB1, KLRD1, KLRK1, LAMP1, PRF1, STX11, STX7

Column: mmc6.xlsx-Sheet1-Table_S6_Antibody_panel_SARS-CoV-2_reactivity_related_to_Figure_3F
Caption: EDTA (Sigma-Aldrich, USA) 0.5%BSA (Miltenyi Biotec, Germany). The antibody panel overview is provided in **Table S6**  Table S6. Antibody panel “SARS-CoV-2 reactivity,” related to Figure 3F
Genes (8): CCR7, CD38, CD4, CD40LG, CD69, CD8A, TNFRSF4, TNFRSF9
